Paper: PMC4320536
Source: Rummagene, which extracts columns of genes from supplementary tables. Genes are given as human symbols even where the study used another organism, and not in the table's order.

Column: 12864_2014_Article_6982.pdf-10-average_intensity_anti-EIF3EDescription_log
Genes (13): EIF1, EIF3A, EIF3B, EIF3C, EIF3D, EIF3E, EIF3F, EIF3G, EIF3H, EIF3I, EIF3K, EIF3L, G6PD
